Paper: PMC13576100
Gene lists read by software from the paper's tables and supplementary files (Rummagene). Names were converted to human gene symbols, whatever the organism studied; row order is not kept.

Column: 12931_2026_3764_MOESM1_ESM.xlsx-Supplementary_Table2-sepsis_GSE69063_-DEGs
Genes (783): ABCA13 ABCD2 ABLIM1 ACADSB ACER3 ACSL3 ACSL4 ACVR1B ADA2 ADAM23 ADAM28 ADAM9 ADAMTS2 ADCY3 ADGRE3 ADGRG1 ADGRG3 ADGRG5 ADK ADM AFF3 AFG2A AGFG2 AHNAK AHSP AIM2 AKR1B1 ALOX15 AMPD2 ANAPC1 ANGPT1 ANK3 ANKRD22 ANKRD34B ANKRD36B ANKRD36C ANXA3 AP3B2 APOBEC3D AQP3 ARG1 ARL4C ARLN ARRB1 ASPH ATP2B1 ATP2C2 ATP5MJ ATP6V1C1 ATP8B2 ATP9A AZI2 B3GNT2 B3GNT5 B4GALT5 BACH2 BATF BATF2 BCL11B BCL2 BCL2A1 BCL9L BLOC1S1 BMPR1A BMX BPI BRI3 BST2 BTBD19 BTN3A1 C1QA C1QB C1QC C3AR1 C4BPA C5orf63 CA4 CA5B CACNA1E CACNB4 CAMK2D CAMK4 CAMP CAPG CAPNS2 CARD11 CARD6 CASP5 CASS4 CBLB CBX5 CCDC141 CCDC71L CCDC88C CCL28 CCNA1 CCND2 CCR3 CCR4 CCR6 CCR7 CCRL2 CD101 CD160 CD163 CD177 CD2 CD200R1 CD22 CD247 CD27 CD274 CD28 CD300LB CD300LD CD3D CD3E CD3G CD4 CD40LG CD5 CD59 CD6 CD63 CD79A CD81 CD84 CD8B CD96 CDADC1 CDC25B CDKN2C CDKN2D CEACAM1 CEACAM8 CEP78 CFD CGAS CGB8 CHCHD7 CHI3L1 CHIT1 CHMP5 CKAP4 CKLF CLC CLCC1 CLEC1B CLEC2D CLEC4D CLEC5A CLEC6A CLIC2 CLIC4 CNIH4 CPA3 CR1 CRISP3 CSF1R CSRNP1 CST7 CSTA CTSL CTSO CTSW CXCL1 CXCL16 CXCR3 CYP19A1 CYP1B1 CYSLTR2 CYSTM1 CYYR1 DAAM2 DACH1 DCPH1 DCUN1D3 DDAH2 DDHD2 DDIAS DDX10 DDX24 DEGS1 DENND11 DGKA DHCR7 DHRS13 DISC1 DNMT1 DOCK10 DOCK9 DPEP2 DPH3 DPH6 DPP4 DPY19L3 DRAM1 DRC8 DSC1 DSE DUSP3 DYNLT1 DYNLT5 EBI3 ECHDC3 EEF2 EEF2K EEIG1 EEPD1 EIF3L ELANE EMILIN2 ENO2 ENOSF1 ENTPD7 EOMES EPAS1 EPHA4 EPHX2 ERI1 ERLIN1 ESYT1 ESYT2 ETS1 ETS2 EVL EXOSC4 EXT1 F5 FAM117B FAM151B FAM177A1 FAM20A FAM78A FAM89A FBXO6 FCAR FCER1A FCMR FCRL3 FCRL6 FEM1C FES FFAR3 FGD4 FGF13 FGFBP2 FGL2 FKBP4 FKBP5 FLNA FLOT1 FLT3 FLT3LG FLVCR2 FOLR3 FPR2 FRMD4B FRY FUT7 FYN G0S2 GADD45A GADD45B GALNT14 GALNT2 GALNT4 GALT GAS7 GATA3 GCH1 GCLM GCNT4 GCSAM GGA2 GLRX GNLY GOLGA8A GOLGA8B GPER1 GPR141 GPR160 GPR174 GPR183 GPR27 GPR84 GRAMD1A GRAMD1C GRB10 GSTM5 GTF2I GYG1 GZMK H1-6 H2AC13 H2BC21 H2BC3 H2BC5 H3C10 H3C8 H4C13 H4C4 HABP4 HBD HEG1 HELLS HGF HIP1 HK3 HLA-DMB HLA-DPA1 HLA-DPB1 HLA-DQA1 HLTF HMGB2 HNRNPA1L2 HNRNPDL HOOK1 HP HPGD HSH2D HSPA1A HSPA1B HSPA6 HSPB1 HVCN1 ICOS IDI1 IER3 IFFO2 IFI27 IFI35 IFITM3 IFT20 IKZF2 IKZF3 IL10 IL12RB2 IL18R1 IL18RAP IL1R1 IL1R2 IL1RN IL2RB IL4R IL5RA IL7R INPP4B INSL3 IRAK2 IRAK3 IRF4 IRF7 ITGA4 ITGB7 ITK ITPKC ITPR3 JAKMIP2 JARID2 JMJD6 JUP KCNA3 KCND1 KCNE1 KCNG2 KCNMA1 KIAA1958 KIF1B KIF3A KL KLF12 KLF14 KLF5 KLHDC1 KLHL2 KLHL3 KLLN KLRC1 KLRC4-KLRK1 KLRF1 KLRG1 KMT2A KMT5A KREMEN1 LAMTOR5 LANCL1 LAT LAX1 LBH LCK LCN2 LDHA LDHB LEF1 LHFPL2 LILRA5 LILRB4 LIPN LMNB1 LPXN LRBA LRG1 LRRN1 LRRN3 LTF LY9 LY96 LYRM1 MAFG MAML2 MAN1C1 MANSC1 MAP2K6 MAP3K20 MAP4K1 MAPK14 MARCKS MCEMP1 MCTP1 MDN1 MEF2C MERTK METRNL METTL9 MID2 MIIP MILR1 MKNK1 MLKL MMADHC MME MMP8 MMP9 MOSPD3 MPRIP MS4A1 MS4A2 MS4A4A MSH2 MSL3 MSRB2 MTARC1 MTHFD2 MTHFS MTR MXD3 MYBL1 MYL6 MYO10 NAIP NANS NCALD NCR3 NDRG2 NDUFA2 NDUFB3 NECAB1 NECTIN2 NEDD4 NELL2 NEMP1 NEMP2 NEO1 NETO2 NFATC2 NFATC3 NFE2 NFIL3 NHS NIBAN3 NIPAL3 NLRC3 NLRC4 NLRP1 NME8 NMT2 NOP53 NR1D2 NR2E1 NR3C2 NRN1 NSUN7 NTNG2 NUCLEOLIN NUP210 OAT OGFRL1 OLAH OLFM2 OLFM4 OPLAH OR2L5 ORM1 OSBPL10 OSBPL3 OSCAR OSM OXNAD1 P2RY10 P2RY8 PADI4 PAQR7 PAQR8 PARP15 PASK PATJ PAX5 PCED1B PCNX2 PCOLCE2 PCSK7 PDCD1LG2 PDGFC PDSS1 PEAK3 PEBP1 PECAM1 PECR PFKFB2 PFKFB3 PGAP3 PGLYRP1 PHC1 PHTF1 PID1 PIERCE2 PIEZO1 PIGL PIK3C2B PIM3 PLCB1 PLCG1 PLD4 PLEKHA1 PLEKHG3 PLIN3 PLIN5 PLK3 PLSCR1 PLSCR2 PLSCR4 PNPLA1 POLR1E POLR2K POR POU6F1 PPARG PPP1R3D PPP3CC PPP4R2 PRDM5 PRF1 PRKCH PRKCQ PSMA4 PSMA6 PSTPIP2 PTGDR PTPN4 PTPRCAP PYHIN1 QSOX1 RAB19 RAB20 RAB24 RAB32 RAB33B RAB5IF RABGEF1 RASA3 RASA4B RASGRF2 RASGRP1 RBBP7 RCAN3 RCVRN RETN RFTN1 RGL1 RGL4 RHBDF2 RHOU RNASE1 RNASE2 RNASE3 RNF125 ROPN1L RORA RPS15A RPS6KA5 RTKN2 RTN1 RTP4 RUNX2 S100A12 S100A6 S100A8 S100A9 S100P S1PR5 SAMD12 SAMD15 SAMD3 SAMSN1 SAP30 SCFD2 SCN9A SDHAF3 SEMA6B SEPHS2 SEPTIN1 SEPTIN6 SERINC5 SERPINB1 SERPINB10 SERPINB2 SESN2 SF3B6 SGK1 SH3GLB1 SH3PXD2B SHOC1 SIDT1 SIGLEC8 SIPA1L2 SIRPG SIT1 SKA3 SKAP1 SKIL SLAMF6 SLAMF8 SLC16A10 SLC1A3 SLC22A4 SLC25A28 SLC25A6 SLC26A8 SLC2A3 SLC37A3 SLC38A1 SLC39A8 SLC44A3 SLC49A3 SLC4A7 SLC51A SLC68A1 SLC7A6 SLCO4A1 SLCO4C1 SLFN12L SLFN5 SLPI SMPD3 SMPDL3A SNX25 SOCS1 SOCS3 SORT1 SPATC1 SPICE1 SPN SPOCK2 SPRED2 SPTAN1 SPTSSB SRGAP1 SSBP2 ST14 ST3GAL4 ST6GAL1 ST6GALNAC3 ST8SIA1 STAT4 STK3 STK39 STOM STRBP SULF2 SYCP2 SYNE2 SYTL2 TAAR1 TARBP1 TARM1 TAS2R10 TAS2R50 TBC1D30 TBC1D8 TBKBP1 TBX21 TC2N TCEA3 TCF7 TCL1A TCN1 TCN2 TDRD9 TENM1 TESPA1 TGFA TGFBI TGFBR3 THEM4 THEMIS TIAM1 TIFA TIGD3 TIPARP TLR5 TMC8 TMED8 TMEM120A TMEM150B TMEM165 TMEM176A TMEM204 TMEM63A TMT1B TMTC1 TNFAIP6 TNFRSF10D TNFSF13B TNIK TOMM40L TP53 TP53I11 TP53I3 TPCN1 TRABD2A TRAF5 TRANK1 TRAT1 TRERF1 TRIB1 TRIB2 TRIM32 TRIM6 TRIQK TRMT61B TRPM2 TSHZ2 TSHZ3 TSPAN18 TSPO TTC3 TTC39C TTN TWF1 TXK TXN UBASH3A UBE2F UBE3D UBL5 UBQLN4 UGCG UPP1 USB1 UTP20 VAMP5 VNN1 VPS9D1 VSIG1 VSIG4 WLS XRCC4 XRRA1 YOD1 ZAP70 ZBED11 ZC3H3 ZDHHC19 ZDHHC20 ZFP36L2 ZNF267 ZNF286A ZNF33B ZNF354C ZNF438 ZNF573 ZNF827

Column: 12931_2026_3764_MOESM1_ESM.xlsx-Supplementary_Table3-HALLMARK_COAGULATION
Genes (138): A2M ACOX2 ADAM9 ANG ANXA1 APOA1 APOC1 APOC2 APOC3 ARF4 BMP1 C1QA C1R C1S C2 C3 C8A C8B C8G C9 CAPN2 CAPN5 CASP9 CD9 CFB CFD CFH CFI CLU COMP CPB2 CPN1 CPQ CRIP2 CSRP1 CTSB CTSE CTSH CTSK CTSO CTSV DCT DPP4 DUSP14 DUSP6 F10 F11 F12 F13B F2 F2RL2 F3 F8 F9 FBN1 FGA FGG FN1 FURIN FYN GDA GNB2 GNG12 GP1BA GP9 GSN HMGCS2 HNF4A HPN HRG HTRA1 ISCU ITGA2 ITGB3 ITIH1 KLF7 KLK8 KLKB1 LAMP2 LEFTY2 LGMN LRP1 LTA4H MAFF MASP2 MBL2 MEP1A MMP1 MMP10 MMP11 MMP14 MMP15 MMP2 MMP3 MMP7 MMP8 MMP9 MSRB2 MST1 OLR1 P2RY1 PDGFB PECAM1 PEF1 PF4 PLAT PLAU PLEK PLG PREP PROC PROS1 PROZ PRSS23 RABIF RAC1 RAPGEF3 RGN S100A1 S100A13 SERPINA1 SERPINB2 SERPINC1 SERPINE1 SERPING1 SH2B2 SIRT2 SPARC TF TFPI2 THBD THBS1 TIMP1 TIMP3 TMPRSS6 USP11 VWF WDR1

Column: 12931_2026_3764_MOESM1_ESM.xlsx-Supplementary_Table4-HP_ABNORMALITY_OF_THE_COMMON_COMMON_COAGULATION_PATHWAY
Genes (69): AHCY ALG12 ALG6 ANK1 ANO6 B4GALT1 BCOR BRAF CD46 CFH CFI EPB42 F10 F13A1 F13B F5 FGA FGB FGG FIP1L1 GGCX GNA14 HAVCR2 HLA-B HLA-DRB1 HRG IRF2BP2 ITGB2 LMAN1 LYST MAP2K1 MCFD2 MCM10 MEFV MGAT2 MPI MPV17 NABP1 NGLY1 NLRC4 NPM1 NUMA1 P4HA2 PLG PML PRF1 PRKAR1A PTPN11 PTPN22 RARA SERPINC1 SERPINE1 SLC19A1 SLC37A4 SLC4A1 SLC7A7 SPTA1 SPTB STAT3 STAT5B STX11 STXBP2 TBL1XR1 THBS2 TNFRSF9 UNC13D VKORC1 XIAP ZBTB16

Column: 12931_2026_3764_MOESM1_ESM.xlsx-Supplementary_Table5-Unnamed_1
Genes (5): DPP4 MMP8 MMP9 PRF1 SERPINB2
